Paper: PMC3730202
Source: Rummagene, which extracts columns of genes from supplementary tables. Genes are given as human symbols even where the study used another organism, and not in the table's order.

Column: bcj201324a.pdf-3-ALL-104_GPR183
Genes (15): CYSLTR1 ALKBH8 TCTN2 FCMR ZNF621 ALOX5AP SNUPN ARHGEF6 NSMAF IPO8 IL7R MYC PRKACB DOCK10 GNG11

Column: bcj201324x1.doc-1-Ensembl_gene
Caption: Click here for additional data file
Genes (341): USP17L25 POLDIP3 FANCD2 PMS1 UAP1 STYXL1 DHFR ARHGAP17 MTIF3 LIG1 PTGIR SLC14A2 CHD4 REL PPARD TUBGCP4 CIAO2A MAP3K5 LMNB1 GTF2B CIMAP2 TATDN1 FNTA PRKAA1 OR1I1 PER1 ELMO3 BATF3 ZCCHC7 FGFRL1 DNAJC19 ZNF165 NMT2 TMEM14C SCAF4 HSD17B7 SCCPDH NCKAP1L GPATCH1 GLRX CCR6 RNF170 HNRNPC UPK1A STRBP TIMM22 VRK3 QDPR PTP4A1 FBXL4 DUSP5 CFB PTPN1 DCK MANEA NFKBID ALG8 GAGE12J PTH2 PIGA VAMP8 CLDN5 ATP6V1G2 TXNL4B NID1 KRT13 VPS13C STUB1 HNRNPD PYCARD ELP4 LIN7B SAP30BP FAM228A USP17L29 CLDN3 UQCR10 FTO ZC3H6 USP17L27 LACTB2 IARS2 SH2D4B ATM FRG2 TLK1 CZIB UXT KDM3B DPAGT1 SUPT4H1 HMMR ALPP ERLIN2 DCAF8L1 YEATS2 PTPMT1 DCP2 TEKT4 CNTRL SETDB1 HSD17B4 MPHOSPH9 MACROH2A1 GGA3 SMARCC2 RGS2 MRGPRX4 ADD3 SMIM19 MCEMP1 POFUT2 TNFRSF12A IL23A IDH2 BRI3BP RNASE6 RIT1 RETREG1 PLAUR SLC29A4 FOSL2 DYRK1A PARN PPP1R15B ACKR4 SPATA31G1 LAMA2 RAB2B SMCR8 HNRNPH1 CYSRT1 CHST11 PABIR3 SPIN4 ZBTB18 STK39 DSTYK KRTAP1-1 MIDN USP17L30 MAB21L1 M1AP RNF43 MTMR1 THOC7 RABEP1 TAPBP MVB12A TPD52L2 CD300A NUDCD1 MEX3C AURKC BANP USP38 ALDH16A1 NLRP5 SNAP29 RBM3 AKR1A1 HYCC2 CHMP1B DPM1 HGD EZR RMND1 MAPDA IER3 TOB2 MTF1 BMP4 RNASET2 IMMP2L RACGAP1 GTF3C2 SMC6 CREM KLHL15 NRIP3 IL11 C1orf56 GAL3ST2 GPT2 LYRM1 RPS25 CPAP SCGB3A1 PDCD2L NOM1 CCDC125 DOT1L KCNMB3 RIPOR2 TIMELESS TBX6 DPM3 CMSS1 MAP4K1 TOP2B TSEN2 MCCC1 UBL3 ZFP14 ARHGAP11A SAXO6 RPA1 GPR31 FCMR FYB2 NDUFA12 PVALB SELENOF SLFN11 LEF1 USP6 SKIC3 IRGQ KIF18A GCSAM LY96 PARP4 YWHAQ VRK2 YIPF1 FAM163A AKT1S1 ALOX5 SH3BP5 SNAPC3 ADNP2 HARS1 CPLANE1 WRN USP3 GTPBP1 HLTF TRAFD1 SPANXD TMEM52B EIF2AK4 RFX3 KDM6A NR4A2 DDX43 ARHGAP20 PLPP2 XPA NDUFA11 TMEM270 TIMP4 MRPL16 DEPDC1B USP17L26 USP17L28 AMACR NDUFAF3 IRAG2 SUPT6H VPS29 LY6G5C GTF3A FOSL1 HERC2 LAGE3 SLC7A6 SOWAHA H2AC1 BLM BARHL1 PLAC8 OR10A3 RDH13 MTFR1 DNAJC2 FAM76B FAF1 INTS8 ERAP2 STX8 LAMTOR4 TMCC1 NCOA2 CYTH2 KRTAP4-7 DUT ETV3 SLC25A11 ADRA2A ABCG4 ARFRP1 USP17L5 NUDT21 DMRTC2 CTR9 SLC25A40 PARP1 TTC27 YME1L1 ACSS1 GPR84 ANKRD60 TRAM1 SUSD2 H2BC4 ALAS1 LIPA FAM111A OR5J2 FANCI ILRUN TM4SF5 MAGEA2B PSMG4 MPV17 DCP1B FRG2B GPATCH2L CUTC MED13 HTRA4 SETDB2 UNC13D RNF114 RNASE7 DNAJA2 CRYGC DNAJB5 DEGS2 CDKN1A NGLY1 DEFB121 RRN3 USP17L24 EIF4A3 ANKFY1 MCEE PCGF3 CHD8 ATP5MF KISS1R

Column: bcj201324x1.doc-1-Symbol
Caption: Click here for additional data file
Genes (341): MCCC1 GGA3 SMIM19 DCP2 YIPF1 MCEE LACTB2 VRK3 EIF2AK4 ABCG4 SPIN4 HTRA4 NDUFA12 MAP4K1 NOM1 FAM111A KRTAP1-1 KLHL15 RACGAP1 TRAM1 BRI3BP DNAJA2 FBXL4 SPANXD RNF43 FAM163A FOSL2 DEFB121 DUT NRIP3 FYB2 REL MCEMP1 UBL3 EZR FNTA DEPDC1B RRN3 DSTYK ZNF165 CREM ARFRP1 TEKT4 HYCC2 POFUT2 MRGPRX4 CZIB SH2D4B CHST11 TMEM270 AURKC RNASET2 PTH2 PPIAL4A PARP1 SCAF4 PLAUR RIT1 SKIC3 GPT2 KDM3B NID1 MAPDA MIDN MTFR1 SPATA31G1 DMRTC2 ZC3H6 PLAC8 YEATS2 QDPR CUTC TAF15 PARN TUBGCP4 USP3 MTMR1 MED13 GAGE12J NDUFA11 CPAP GLRX AKR1A1 SLC25A40 VRK2 SETDB1 LIN7B DNAJB5 DCP1B USP17L2 CHD4 DEGS2 LAMTOR4 CFB STRBP HSD17B7 ALPP GPR84 ARHGAP17 GAL3ST2 UPK1A ZCCHC7 DPM1 GPATCH1 USP17L5 SUPT4H1 HGD IMMP2L TXNL4B MAGEA2B CHMP1B SMCR8 DHFR SOWAHA BMP4 FAM228A BATF3 TSEN2 DYRK1A TIMP4 SAXO6 PMS1 ALG8 KIF18A FAM76B LYRM1 SLC29A4 TMEM52B UXT MRPL16 TOP2B NGLY1 NR4A2 POLDIP3 LMNB1 RFX3 ADRA2A VAMP8 NFKBID IER3 H2AC1 GTF3A RDH13 MTIF3 ANKRD60 TRAFD1 FTO TIMELESS ZBTB18 ANKFY1 ACSS1 TATDN1 PPARD CHD8 KCNMB3 TOB2 VTN CDKN1A PSMG4 FOSL1 PTGIR KISS1R AMACR SLC7A6 SLC25A11 ALOX5 SETDB2 ATP5MF RAB2B TADA2A RMND1 SMC6 PCGF3 HARS1 KDM6A AKT1S1 DCAF8L1 PYCARD CCDC125 GPR31 ATM OR5J2 SNAP29 CPLANE1 MAP3K5 HNRNPD TIMM22 TTC27 DPAGT1 FRRS1L RETREG1 WRN HNRNPC CLDN5 NCOA2 STYXL1 TAPBP STK39 GTPBP1 DOT1L FAF1 PDCD2L MPHOSPH9 RBM3 NUDCD1 CIMAP2 PABIR3 ELMO3 SCCPDH RABEP1 PVALB NDUFAF3 CIAO2A SH3BP5 CNTRL CTR9 LY96 ADNP2 GTF2I XPA TMCC1 YWHAQ BANP STUB1 ILRUN TM4SF5 CD300A MTF1 FANCD2 MEX3C CMSS1 DNAJC19 M1AP LIPA USP6 NMT2 MANEA PER1 VPS29 LEF1 RNF170 FRG2 LAMA2 SNAPC3 EIF4A3 DDX43 SLC14A2 STX8 C1orf56 FGFRL1 CCR6 ELP4 MUSTN1 HMMR CYTH2 VPS13C RGS2 TLK1 RPS25 KRT13 RPA1 YME1L1 ACBD6 DPM3 TBX6 GTF3C2 INTS8 ERLIN2 LIG1 SMARCC2 ATP6V1G2 ADD3 IDH2 DUSP5 ALDH16A1 SCGB3A1 MACROH2A1 TNFRSF12A USP38 FCMR IL11 RNF114 THOC7 IRAG2 PIGA GCSAM GTF2B PARP4 NCKAP1L RNASE6 MAB21L1 NUDT21 COMMD9 IRGQ ALAS1 IL23A ARHGAP20 TMEM14C ERAP2 MPV17 RIPOR2 PRKAA1 SLFN11 MVB12A HERC2 FANCI CLDN3 UAP1 PPP1R15B PLPP2 TPD52L2 NLRP5 OR1I1 DCK UQCR10 DNAJC2 PTPN1 SUPT6H UNC13D ETV3 HSD17B4 CYSRT1 SUSD2 FRG2B CRYGC HNRNPH1 KRTAP4-7 OR10A3 GPATCH2L PTP4A1 PTPMT1 IARS2 LAGE3 ZFP14 LY6G5C RNASE7 HLTF BARHL1 ARHGAP11A SAP30BP BLM
